Paper: PMC6796430 (part 3 of 3)
Gene lists read by software from the paper's tables and supplementary files (Rummagene). Names were converted to human gene symbols, whatever the organism studied; row order is not kept.

Column: 12885_2019_6217_MOESM2_ESM.xlsx-RNAseq_A549_BBIvsA549_DEG-Gene_name
Genes (928): H2BC18, PLA2G4A, PRKAB2, ARL2, KHDC4, SMAD6, CACNG6, LAMA5, KLF7, STX1A, PNRC2, KDM3A, NNMT, KCNMA1, PPP1R18, SRRM1, MAP2K6, CLK3, MRTO4, LRRC8A, TIMM10, RDH10, SLC35F6, DCXR, SH3BGRL3, CD109, DUSP5, COL7A1, SRRM2, C1QTNF6, KDM7A, GAPDH, TMEM187, SLC2A6, CHD2, CBR1, SLC16A5, TNIP2, HSPA6, CTNNA1, MAGED1, ANGPTL4, L1CAM, H1-0, TPBG, FGF2, PDK1, SNAP25, PPARD, FOSL1, PSMB6, CYTH1, SMAD3, ITGB4, KMT2C, YWHAG, NQO1, PATL1, H4C8, KDM6B, FBXO2, TMEM151A, HMBS, TYMP, RHOBTB1, MPRIP, IRGQ, GNG11, NUP58, RFFL, GNA13, MPI, ARFGEF3, MMP15, DSG2, SPINT1, ROGDI, AEN, FA2H, MYEOV, PSMA3, PITPNC1, IER5L, PRRC2C, ITPR3, HMGA2, RUVBL1, C9orf72, LRP1, FTH1, ST3GAL5, SPTSSA, DUSP10, RIOK3, TNFRSF12A, OXSR1, MAGEF1, RPUSD1, SLC66A2, PLEKHG5, TACO1, ALDH3B1, STMN1, CALU, MLXIPL, AKAP12, KANK2, ARHGAP5, PIMREG, PFDN6, ANKRD11, AFF4, DDIT3, HMGCS1, GOPC, PSAP, CELF1, OSER1, TMBIM1, KIF2C, AKR1B15, MT-ND1, IL1RAP, HK2, CEP170B, RND3, NEDD9, HSPA1A, ST3GAL1, CDCP1, ELF3, B3GALT6, TOR1A, SETD5, ATP13A3, THSD7A, PRSS23, HR, AMPD3, PPP1R15B, ZNF672, GPATCH2L, SBSN, CLMN, RPP25L, UFM1, PPTC7, SYNJ2, DBP, JUNB, PXN, LACTB2, IGFBP3, NDRG1, HGS, TM4SF4, FAM234A, NRBP2, NFIL3, MRPS26, RAB8B, ADAMTS10, P3H3, CCDC71L, MRPL4, MCM7, NR2F6, PIR, RLIM, SCAND1, WDR18, BZW1, ELL2, IL15, HPGD, MRM1, APLP2, AURKB, KCTD9, SMARCD3, MVP, UCP2, ALDH2, ODC1, MCL1, VPS13C, ADM, TKFC, COL4A5, UBB, GLIS2, TACC2, TRUB2, STC1, AGO2, H2AX, PSMB3, MAP3K11, ADAM17, LRP11, MRPS34, GRAMD1B, KAZALD1, MTPN, TFRC, SLC27A2, LLGL2, MAT2A, KIF22, MET, CELSR1, NME1, PRKCA, PPP2R2C, RGP1, TSC22D2, JCAD, SCO1, DCUN1D3, MAP1LC3B, CYBC1, INO80C, SPATA2L, MT-ND2, TSKU, ASB1, FTSJ3, NUFIP2, KCMF1, TMEM131, ACHE, ZBTB25, ITPRID2, WSB1, MNT, LTBP4, FLRT3, MRFAP1L1, ZNF444, SLC9A7, PRPF31, LBP, VPS25, HMGB3, HAPSTR1, TNFSF9, DUSP8, GSE1, RECQL5, PTTG1, TUG1, OGA, ISCA2, WDFY1, NCBP2AS2, PCNA, UACA, ITGB3, RANBP1, CORO6, LYST, CYB5A, PLEC, CSNK1E, EPHX1, MNMIP1, NPC1, EPHA2, REEP6, DYNC1H1, HNRNPL, SLC33A2, SFRP1, TNFAIP2, PABPC1L, ERH, AAAS, RRAD, CCN5, PDGFA, WASF2, USP36, SLC16A13, NEFL, EREG, SNAPC5, SERPINE2, MIDEAS, NCOA3, SH3KBP1, MRPL14, PDHB, MBOAT2, DNAJC12, KLF6, TRIP6, RPA3, SERINC2, FGA, MT2A, CYP4F12, ATG2A, CD164, MRPL13, UGT1A1, MYBL2, TRAPPC6A, MPDU1, GPKOW, TRAFD1, TRPM4, SERPINE1, MRPL24, UBXN7, SLC5A3, GOLGA4, RPL7L1, PSMA4, SMTN, DNAJB2, THBD, ALDH7A1, RAB11FIP5, MRPL2, ANKRD37, CTDSP1, CDC42SE1, MRNIP, GSDMD, TNFRSF10D, FLNA, CDC42BPB, VPS13A, ZFP36L1, APP, H2AC6, COA3, MED15, COL4A6, HS6ST1, MRPL55, PAM, IRF2BP1, RBCK1, GIPR, WHRN, DDIT4, ATG9B, TNS1, TNS4, CSK, STC2, BACE2, EZH1, SLC25A37, BICC1, MINK1, MKKS, NPTX1, AIFM1, SEC24A, NHERF2, SLC20A1, SDC4, KIFC2, ERO1A, CLK1, N4BP3, CFD, POLR2A, LAMC1, ITGA5, KIF18B, BABAM2, FCHSD1, RBM14, LAMB3, DUSP23, GABRA5, NHERF1, HLA-B, LRRC20, TPD52L1, PLEKHG2, ID1, RBM23, TRIM27, STARD7, UPP1, ZEB2, TNFAIP3, DUSP1, COG3, FGD6, CREBRF, BIRC5, COQ9, SHMT1, RBL2, AADAC, TM4SF20, NR1H2, MAPK8IP3, KCTD7, DCBLD1, SPOCD1, ALDH3A1, SOX4, FLNB, PHLDB2, BHLHE40, DDX5, EFTUD2, TK1, H1-2, ANO6, SACK1H, SLC25A29, BCL6, MMP7, KLF10, ERI3, WDR46, CPS1, CCDC106, CDK1, LENG8, RNF114, LMNTD2, CITED4, ALDH1B1, SEPHS2, SPOCK1, CDCA2, CASC3, CSF2, CCDC137, EHD1, FBXO17, CCNB2, MYO5A, MXD3, HSPA8, GFPT2, CTPS1, UQCR10, CUTC, TREM1, PARD3, DST, UBL4A, FNBP1L, AKR1A1, FGB, PSD3, NCOA7, DHRS3, RHBDF1, SLC6A8, PRRC1, MT-ND4L, PLXNA3, RAP1GAP2, SLC7A2, ATXN2L, INSIG1, USH1C, LRRFIP1, ZBTB43, IMPA2, NSMCE1, CREB1, SEC16A, SPTBN1, CIB1, FAM199X, PLK1, PPP4R3B, CRKL, TYSND1, AGRN, CXXC5, MCM3, NAA60, EGR1, EPAS1, ATF3, PPP2R2A, PBX1, RELA, RTN4RL2, PLOD2, SEC24C, P4HA1, CSGALNACT2, HMMR, CEMIP2, EPDR1, ATOH8, B9D1, CAPN12, AKR1C3, HSPA5, TFPI, HMGA1, FOS, FARSA, BIRC3, ZNF207, PCSK9, ZFP36, HEXD, IFT20, DYNC1LI2, KYNU, UBA6, BICD1, PFKFB4, NR1H3, ASB13, ARGLU1, ALDH1A1, ASAP2, EID2, UBAP1, DOT1L, CDC20, TMEM97, BOLA1, PLCG1, HILPDA, SPSB2, CINP, PPP1R15A, ITGB1, RHOV, WSB2, PAG1, TIMM23, COL5A1, NFAT5, FAM193B, NOSIP, ETV3, HNRNPAB, DDX56, RASSF10, GBE1, ORMDL3, SLC2A3, RPUSD3, GPRC5A, ARL5B, CAPRIN2, TRIM25, PYGL, CLMP, HGD, CUEDC2, VIM, TMEM106B, ANXA13, B4GAT1, YDJC, SLC75A1, C19orf12, CYP24A1, PGRMC2, ADAM11, CHML, IGF2R, CCL2, NR4A1, DTYMK, SMS, CEMIP, BRD4, RELT, GPX2, SEC31A, SPR, UBR5, PODXL, COMMD4, ANKZF1, JUN, CD14, MACROD1, MYADM, TM7SF2, MXD1, OCEL1, INSL4, PPP1R13L, AKAP17A, PLAUR, CALCOCO1, PITX1, PCED1B, HIPK2, KIF20A, GTPBP1, VAMP2, PBK, FGG, ZFYVE19, PRCC, LXN, IFITM2, LOX, PEA15, CCNB1, LRRC45, DNPH1, OCRL, STEAP3, CENPB, CEP170, NR1D1, WDR45B, LENG9, ITPRIP, ATP2B4, PCF11, LRP3, RBM33, ENTPD7, AHNAK, USP22, MICAL2, BNIP3L, SMG1, CCND3, CCS, HAS3, RYBP, AOPEP, CREB3L2, PPFIA4, MYOF, ACBD3, PDK4, TRNP1, CSF1, SPAG9, CDC42EP2, PLEKHA8, TIMM10B, HSPG2, CCNL1, PIM1, F3, CSNK2A1, AKR1C2, AKAP13, ZNF592, OPTN, BAG3, TRIM16, IRS1, LDHA, SMOC1, PTPA, NAV2, IFITM3, MSI2, SLC2A1, GALNT12, ZMIZ2, AMIGO2, ATP5MC1, PPFIBP1, ARAP1, RHOBTB2, LAMC2, SERTAD1, SDSL, DEDD2, IDS, MAFK, USP34, MRPL58, DENND5A, GALK1, UGCG, FEM1C, OAZ1, DCTPP1, PLXNB3, LGR4, POP4, PADI3, TSC22D3, NELFE, ITPR1, UBE2T, HERPUD1, GGT5, OGT, ZNF287, G6PD, TNFRSF10B, SFXN3, ITGA2, HNRNPH1, TP53INP2, GDI1, PDLIM5, LAS1L, AKR1B10, DUT, TMEM37, ERAL1, GABBR1, KMT2A, MSRB1, OBSCN, EDEM1, CERS2, NMRAL1, RUNX1, PFKP, ZNF185, PIM3, ASAP1, TMEM203, PIH1D1, WWC1, FCGBP, NRIP3, DENND4C, AXL, TIPARP, BAZ2A, FAM219A, DYNC2I2, CLDN2, TRIO, KIFBP, TP53INP1, FLAD1, LRWD1, TRIM47, NPEPPS, LAMA3, ARSL, EXOSC2, EVA1C, YPEL5, SPTAN1, PER1, RFXANK, AKR1C1, GEM, KDM5C, PJA2, OSMR, SPARC, MCRS1, HPS6, GUK1, AGFG2, RUVBL2, UBR4, PHF23, SLCO4A1, PA2G4, GABRB3, CRTAC1, FGL1, UQCC2, HECTD4, CSNK1A1, BLOC1S4, SMO, SLC6A6, REEP4, DKK1, ENO2, SAMD4B, CXCL3, SEMA4B, CXCL8, PPFIA3, RASSF7, SULT2B1, LTB, PLPP6, ETFB, ST3GAL2, NUDT4, PHF1, DOK4, MYO9B, LETM1, ABTB2, IER3, KLC1, TP53BP2, PABPC1, NTHL1, IFT43, H2BC21, BBC3, SLC39A8, KRT18, SDHAF1, HBEGF, KLHL21, TIGD5, PFKFB3, GADD45B, TMEM160, CDC42EP4, MRPS7, MTUS1, OXLD1, EIF4A1, DDX17, ERN1, HSPBP1, EDA2R, YPEL2, ZDHHC9, NDUFB6, SERTAD2, MEPCE, BRD2, UBE2O, ERRFI1, RNF5, SOX9, LMAN1, COASY, GRWD1, TJP3, JMJD6, PGD, TACC3, MAPK6, FRMD6, FAM13A, GNE, PSMB8, TMEM158, CIDEC, SERINC1, FOSB, KIRREL1, NOMO2, RPP25, MAP4K4, ENGASE, SPEN, SEMA6B, BDNF, CAP1, RARRES1, NAB2, TANC2, ALOX15, AGR2, VWA1, QSOX1, MBD6, VEGFA, KDM2A, HSPH1, SEC14L1, MEGF6, TST, IQGAP1, COA5, HSP90AA1, ARF6, FAM53C, CNNM4, DSP, GNRH1, NTRK3, MINDY2, PLK3, CLDN12, P4HA2, DNAJB1, MMAB, AURKA, LOXL2, PORCN, CCND1, NFKBIZ, NUDT1, SNRPB, IGFN1, GBF1, FEM1B, FZD2, TMEM132A, ISOC2, UBC, SCN1B, VGF, BAIAP3, MRPS23, ARHGAP21, ZNF480, SAMD11, THAP7, TMEM205, GADD45A, FADS2, GRB10, NDUFS3, AHNAK2, KIF5B, ABCC2, SMARCB1, NUSAP1, SLPI, CPLX2, CSRNP1, PPP2R5B, DDX39B, HSPA1B, NKTR, TBL3, CENPV, ISCA1

Column: 12885_2019_6217_MOESM6_ESM.xlsx-工作表1-BBI___YM_309_genes
Caption: against lung cancer stem cells, HCC827-derived tumorspheres were incubated with 1 μg/mL of afatinib, BBI**6**  Additional file 6: Table S6. The decreased 309 genes overlapping between BBI608- and YM155-treated A549 cells, and decreased 245 genes overlapping between A549shSTAT3 and A549shG9a cells. (XLSX 15 kb)
Genes (300): UQCC2, SMARCB1, FGB, CXXC5, EPDR1, ERI3, CCND3, NTHL1, NAA60, ATOH8, MCM3, WDR18, NOSIP, TMEM203, HR, G6PD, TM4SF4, CPS1, EXOSC2, RASSF10, ALDH3B1, FADS2, COA3, RPUSD1, RPA3, DTYMK, FZD2, AGFG2, SLC27A2, HPGD, MRPL4, ZFYVE19, ERAL1, TMEM106B, UCP2, TRIM16, CACNG6, TMEM205, CFD, EPHX1, KIF2C, VWA1, PDLIM5, GPX2, CXCL3, CCDC137, FAM234A, PA2G4, BICC1, KIF20A, TRIP6, MRPS26, RHOV, TPD52L1, RPUSD3, SAMD11, HMBS, RARRES1, FLAD1, UGT1A1, TRAFD1, CLDN2, SLC33A2, AURKB, INO80C, TST, PDHB, MVP, CYBC1, CTDSP1, BABAM2, EVA1C, SACK1H, MRPL24, NR1H2, RPP25L, NCOA7, AURKA, CIDEC, CSF1, MACROD1, NDUFS3, AKR1C1, TACO1, PSMB6, TMEM187, MCRS1, CD14, SMOC1, NTRK3, ALDH2, TIGD5, FGG, WDR46, AIFM1, IFITM2, PCSK9, SEPHS2, TNFAIP2, CUTC, GNG11, MMP15, COQ9, LRRC20, AKR1A1, PTTG1, ETFB, SDSL, KAZALD1, MAGEF1, FCGBP, MRPS7, TYSND1, MMP7, INSL4, DOK4, LRWD1, HSPBP1, ID1, TM4SF20, SCO1, KRT18, P3H3, IL15, EID2, LAS1L, DNPH1, SNAP25, SMO, LRRC45, CDK1, PLA2G4A, SPR, PSMB3, REEP4, SLPI, PFDN6, RUVBL1, SEMA6B, TMEM97, CPLX2, MRTO4, FGL1, GABRA5, NMRAL1, TRIM47, DCXR, AOPEP, FTSJ3, ALDH3A1, CCL2, CYP24A1, FARSA, TMEM160, ALDH1A1, ISOC2, SMAD6, MCM7, PSMA3, MKKS, PCED1B, USH1C, IRS1, BOLA1, GABRB3, NUSAP1, SCAND1, ATP5MC1, HPS6, PADI3, DCBLD1, MRPL2, GALK1, MXD3, IFT43, WWC1, SLC7A2, MRPL58, PARD3, DDX56, AMIGO2, CUEDC2, RANBP1, TIMM10, IFITM3, TKFC, LLGL2, SNAPC5, HGD, COASY, IMPA2, DUT, KIF22, SCN1B, MAP2K6, RBM23, PGD, ERBB3, STARD7, OXLD1, FGF2, SPSB2, DCTPP1, NHERF1, TMEM37, ISCA2, FBXO2, ARL2, IRF2BP1, ALDH7A1, LBP, DKK1, LRP11, CCS, LTB, FGA, LACTB2, CBR1, MTUS1, RPL7L1, IER5L, THAP7, UBE2T, AAAS, RASSF7, HEXD, CITED4, CENPB, NR1H3, TFPI, PTPA, UQCR10, REEP6, TM7SF2, TACC3, DYNC2I2, ST3GAL5, OCEL1, RFXANK, SPTSSA, PRPF31, MRPS34, LXN, GRAMD1B, AKR1B10, AKR1C3, NUDT1, ANXA13, ARSL, MRM1, SDHAF1, CTPS1, DUSP23, TJP3, RNF5, LRP3, RECQL5, RHOBTB2, TRUB2, PRSS23, TBL3, PBX1, BIRC5, LETM1, ERH, PDK4, CYB5A, SHMT1, VPS25, LGR4, AGR2, TYMP, COMMD4, SLC35F6, B9D1, B4GAT1, AKR1C2, ROGDI, CORO6, GGT5, MRPS23, PGRMC2, BDNF, PBK, PIR, DHRS3, TSKU, NNMT, NHERF2, ASB13, ADAMTS10, SPARC, GSDMD, MSRB1, C1QTNF6, CCDC106, RHOBTB1, TRAPPC6A, TNS4, NR2F6

Column: 12885_2019_6217_MOESM6_ESM.xlsx-工作表1-shSTAT3___shG9a_245genes
Genes (244): PTGS2, AGR2, ST8SIA4, EFNA1, GPCPD1, TM4SF20, PLEKHH2, ANXA4, FA2H, CXCL1, TESC, RBFOX3, CACNG6, STEAP1, ABCG1, EPS8, GRAMD1B, SLC51B, SCARA5, CA12, TM4SF4, SAMD11, ITIH2, CXCL5, RARRES1, TMEM37, FGFR4, FGB, CD99L2, DUSP16, MUC5AC, BDKRB2, INSL4, RBP4, SEMA3B, ARRB2, SLPI, RAB27B, SLC45A4, SPTSSA, FGL1, PTPN12, PLIN2, CREG1, PROS1, TRAPPC6A, NCOA7, ABCC3, MYRF, STEAP2, RAP1GAP2, CTSS, ABLIM1, ARHGAP18, RPS4Y1, XBP1, LLGL2, CPLX2, C1S, TMEM156, CD14, C5, SLC39A8, DHCR24, CFD, AKR1C2, TNS2, MMP7, SORT1, GLUL, RASEF, MTUS1, SLC23A2, FGG, PON3, PAPSS2, NOTCH3, SLC7A7, IGFBP1, CYB5A, SLFN5, CP, CEACAM1, HIF1A, RHOBTB1, HGD, LBP, TC2N, CNTNAP3B, RAP1GAP, C1RL, GDF15, BMP6, KLF13, CTSC, CPD, ATP9A, ERN1, LGSN, DHRS3, SNAP25, NPHS1, ANXA13, RAB37, SERPINB1, FGA, C1R, SCD, SPX, CCL20, APOH, CAMK2N1, CLDN2, CXCL8, LXN, TRIB3, PPFIBP2, CEBPD, TNFAIP3, PLA2G4A, CXXC5, ZC3H12A, IFITM2, ELF3, RAB3D, PDLIM5, CDH17, CLMN, ERBB3, CYP4F3, ITGB4, USH1C, SELENBP1, IRAK2, GPRIN3, SOX2, RAB31, ADAMTS10, TRIM31, B3GNT3, HR, ARHGAP26, FNDC3A, INHBB, ABCA7, PLD1, PLD5, UNC5D, PCSK6, AKR1C1, DNAJC22, CSGALNACT1, LCN2, TSKU, LMTK3, ARSL, HHIPL2, DSP, GLRX, RAB26, CHP1, CXCL3, CDH1, AQP3, CFH, DDX3Y, MANSC1, SLC12A2, NR4A1, TACC2, TTC39B, RHOV, FADS1, CHGB, FLRT3, PLXNB1, SERINC5, MYO15B, MYO18A, IQGAP2, HNF4A, SH3PXD2A, IRF2BP2, GASK1B, FCGBP, DOK4, NHERF2, SLC29A4, NTS, CA11, OSGIN2, CACNA1D, TNFSF15, RNF43, PTPRU, CNTN1, AKR1B15, TFPI, ROBO1, LRP5, PON2, PCSK9, SPDEF, MAP3K8, ERMP1, RDH10, TJP3, PTGES, ETV4, PKDCC, CEACAM6, BIRC3, AHCYL2, C3, DNAJC12, GALC, RBM47, SUCLG2, LPAR1, SERPINA6, SULT2B1, PTP4A3, ICAM1, EPS8L3, THSD4, SOD2, ST3GAL1, IL1R1, IFNGR1, DCDC2, ACSL1, ATP1B1, LGR4, SMIM14, TNFAIP2, CD38, ASS1, C4BPA, LAMA3, GPX2, PDZD8, MMD, S100P, MUC5B

Column: 12885_2019_6217_MOESM6_ESM.xlsx-工作表1-BBI_YM_shSTAT3_shG9a_55_genes
Genes (55): ERBB3, LXN, MTUS1, CD14, FGG, LBP, DHRS3, FGA, USH1C, ARSL, TJP3, TRAPPC6A, PLA2G4A, AKR1C1, LLGL2, SPTSSA, FCGBP, GPX2, TMEM37, RARRES1, FGB, TM4SF20, DOK4, GRAMD1B, SAMD11, AGR2, CXCL3, PCSK9, FGL1, CXXC5, SNAP25, LGR4, ADAMTS10, TM4SF4, INSL4, AKR1C2, TSKU, CACNG6, ANXA13, NHERF2, MMP7, RHOBTB1, IFITM2, TFPI, TNFAIP2, CYB5A, CPLX2, CLDN2, HGD, SLPI, CFD, HR, RHOV, PDLIM5, NCOA7
